Paper: PMC12571889
Gene lists read by software from the paper's tables and supplementary files (Rummagene). Names were converted to human gene symbols, whatever the organism studied; row order is not kept.

Column: 41586_2025_9492_MOESM2_ESM.xlsx-Cell_proliferation-gene
Genes (510): ABI1, ACHE, ACVRL1, ADAMTS1, ADAMTS8, ADGRB1, ADRA1A, ADRA1B, ADRA1D, ADRA2A, AGGF1, AIF1, AIMP1, ALOX12, ALOX15B, ANG, APC, APPL1, APPL2, AREG, ARHGEF1, ARHGEF2, ARTN, ATP5IF1, ATP8A2, B4GALT7, BAP1, BCAR1, BCAT1, BIN1, BLZF1, BMI1, BMP10, BMPR2, BNC1, BNIPL, BRCA1, BRCA2, BST2, BTC, BTG1, BTG2, BTG3, BTG4, BUB1, BUB1B, BUB3, CADM1, CALCA, CAPN1, CAPNS1, CBFA2T2, CBFA2T3, CCDC88A, CCKBR, CCL14, CCL23, CCL3L3, CCN1, CD160, CD164, CD24, CD274, CD276, CD28, CD33, CD3E, CD40LG, CD47, CD70, CD74, CD79A, CD81, CD86, CDC123, CDC14A, CDC16, CDC25A, CDC25B, CDC25C, CDC27, CDC6, CDC7, CDCA7, CDH13, CDK10, CDK11B, CDK13, CDK2, CDK3, CDK4, CDK5, CDK5R1, CDK6, CDK7, CDK9, CDKN1A, CDKN1C, CDKN2A, CDKN2B, CDKN2C, CDKN2D, CDKN3, CEP43, CGREF1, CGRRF1, CHEK1, CHRM1, CHRM3, CHRM4, CHRM5, CHRNA10, CHRNA7, CIAO1, CKLF, CKS1B, CKS2, CLEC11A, CLK1, CNOT8, COL18A1, COL4A3, CREG1, CRIP1, CRIPTO, CRTAM, CSE1L, CSF1, CSF1R, CSF3, CTBP1, CTBP2, CTF1, CTNNBIP1, CUL1, CUL2, CUL3, CUL4A, CUL5, CXCL1, CXCL10, CXCL5, CXCL8, CXCR2, DAB2, DCTN2, DDX11, DERL2, DHPS, DKC1, DLEC1, DLG1, DLG5, DNAJA2, DNPH1, DRC4, DTYMK, DUSP22, E2F1, E4F1, EBI3, EDN1, EEF1E1, EGFR, EGR4, EHF, EID2, EIF2AK2, EIF5A, EIF5A2, ELANE, ELF4, ELF5, ELN, EMP1, EMP2, EMP3, ENPEP, ENPP7, EPGN, EPHB4, EPS15, EPS8, ERBB2, ERBB4, EREG, ERF, ERG, ETS1, EVI5, FABP3, FABP6, FABP7, FASTKD4, FES, FGF10, FGF18, FGF4, FGF5, FGF6, FGF7, FGFBP1, FLT1, FLT3, FLT3LG, FLT4, FOSL1, FOXO4, FOXP3, FRK, FSCN1, FTH1, FYRD1, FZD3, GAB1, GAS6, GCG, GFI1B, GHRL, GLI1, GLI2, GLMN, GLP2R, GML, GNL3, GNRH1, GPC4, GPNMB, GPX1, GTPBP4, HCLS1, HDGF, HELLS, HGS, HOXC10, HTR1A, ICOSLG, IFITM1, IFNL1, IFRD2, IGF1, IGF1R, IGFBP4, IGFBP6, IGFBP7, IL11, IL12B, IL12RB1, IL12RB2, IL15, IL15RA, IL18, IL1A, IL1B, IL2, IL21, IL27, IL2RA, IL3, IL31RA, IL4, IL5RA, IL6, IL6R, IL7, IL9, IL9R, ING1, ING4, ING5, INHA, INSIG1, INSL4, IRF2, ISG20, JAG2, KAT2B, KHDRBS1, KIF15, KIF2C, KITLG, KLF10, KLF11, KLF4, KLK8, KRT16, KRT2, KRT4, LAMA1, LAMB1, LAMC1, LAMP3, LDOC1, LGI1, LIF, LMO1, LRP1, LRP5, LRPAP1, LST1, LY86, LYN, MAGED1, MAP3K11, MAPRE1, MAPRE2, MARK4, MAS1, MATK, MCTS1, MDM2, MDM4, MFN2, MIA, MIF, MKI67, MNAT1, MNT, MPL, MS4A2, MST1R, MT3, MTCP1, MXD1, MXD4, MXI1, MYC, MYO16, NAA35, NAB2, NAMPT, NANOG, NAP1L1, NASP, NCK1, NCK2, NDN, NDP, NDUFS4, NF1, NF2, NME1, NME2, NOP2, NOTCH2, NOX4, NPM1, NPY, NR6A1, NRDC, NRP1, NUDC, NUP62, OPRM1, OSM, OSMR, PA2G4, PAWR, PCNA, PDAP1, PDF, PDGFA, PDGFRA, PDS5B, PDZK1, PEMT, PGF, PIM1, PIM2, PLAAT4, PLG, PLK1, POLA1, POU1F1, POU3F2, PPARD, PPM1D, PRDM4, PRDX1, PRG4, PRKD1, PRKRA, PRL, PRMT5, PROK2, PRTN3, PTCH1, PTEN, PTHLH, PTK2B, PTN, PTPRC, PYY, QSOX1, RACGAP1, RAF1, RAPGEF3, RARRES1, RASGRP4, RBBP4, RBBP7, RBFOX2, REG1A, REG1B, REG3A, RERG, RHOG, RPS27, RPS4X, RUNX3, S100A11, S100B, S1PR2, S1PR3, SCG2, SCIN, SERPINF1, SERTAD1, SESN1, SFN, SFTPD, SIPA1, SIRPG, SKP2, SLAMF1, SLC29A2, SPDYA, SPEG, SPHK1, SPOCK1, SRA1, SSR1, SST, SSTR1, SSTR2, SSTR3, SSTR4, SSTR5, STAMBP, STIL, SYK, TACSTD2, TAL1, TBC1D8, TBX2, TBX3, TBX5, TCF19, TCFL5, TCIRG1, TENM1, TFDP1, TGFA, TGFB1I1, TGFB2, TGFBI, TGFBR1, TGFBR2, THAP12, THPO, TIMELESS, TIMP1, TIPIN, TM4SF4, TNFRSF11A, TNFRSF17, TNFRSF8, TNFRSF9, TNFSF12, TNFSF13, TNFSF13B, TNFSF15, TNFSF4, TNFSF8, TNFSF9, TOB1, TOB2, TP53, TP53I11, TPX2, TRAIP, TRIB1, TRIM27, TSC1, TSHR, TSPAN31, TSPO, TSPY1, TTK, TUSC2, TXN, UBE2V2, UBR5, UHRF1, UHRF2, UMOD, USP8, UTP20, VEGFA, VEGFB, VEGFD, VHL, VIP, VIPR1, VTI1B, WARS1, ZEB1, ZFP36L2, ZMYND11, ZPR1
